Paper: PMC9986090
Source: Rummagene, which extracts columns of genes from supplementary tables. Genes are given as human symbols even where the study used another organism, and not in the table's order.

Column: CAS-114-984-s002.xlsx-Fig2-TCGA-Luminal
Caption: Other criteria are detailed in the Data **S1**  Data S1  Click here for additional data file
Genes (53): APLP1 BMP5 C7 CD274 CD44 CDH2 CLDN3 CLDN4 COL17A1 COMP CRTAC1 CTSE CXCL11 DES DSC3 FGFR3 FOXA1 GATA3 GNG4 GSDMC IDO1 KRT14 KRT20 KRT5 KRT6A L1CAM MMRN1 MSI1 MSN NR3C1 PADI3 PDCD1LG2 PEG10 PGM5 PI3 PLEKHG4B PPARG RND2 SAA1 SFRP4 SGCD SHH SNAI1 SNX31 SOX2 TGM1 TP63 TUBB2B TWIST1 UPK1A UPK2 ZEB1 ZEB2

Column: CAS-114-984-s002.xlsx-Fig2-Lund-note_The_compendium_of_four_subtypes_R1-5_U1-5_represent_samples_from_each_of_the_two_tumors_Take_their_average_as_the_expression_of_the_heatmap
Caption: Other criteria are detailed in the Data **S1**  Data S1  Click here for additional data file
Genes (69): ALOX5 AR AURKA BUB1 CCL3 CCNA2 CCNB1 CCNB2 CCND1 CCNE1 CCNE2 CCR1 CD3D CD3G CD8A CDC20 CDC25A CDH1 CDH3 CDK2 CLDN4 CSF3R CTLA4 CXCL2 DSC3 EGFR ERBB2 FGFR3 FNTA GJB3 GJB5 GZMB HLA-A HLA-B HLA-F HPSE ID1 ID2 ID3 IL2RA IRS1 ITGA6 ITGB4 KRT13 KRT14 KRT15 KRT17 KRT20 KRT6A KRT6C LTA MET MNDA OSM PKP1 PSMB9 PTPN13 RBL2 SEMA4B TAP1 TAP2 TJP2 TMPRSS4 TOP1MT TOP2A TP63 UPK1A UPK2 WEE1

Column: CAS-114-984-s002.xlsx-Fig2-UNC-id
Caption: Other criteria are detailed in the Data **S1**  Data S1  Click here for additional data file
Genes (44): AHNAK2 ALOX5AP BHMT CAPN5 CAVIN3 CD14 CDK6 CHST15 CYP2J2 CYP4B1 EMP3 FAM174B FAP FBP1 GATA3 GDPD3 GLIPR1 HMGCS2 MSN MT1X MT2A PALLD PDGFC PLEKHG6 PPARG PPFIBP2 PRRX1 RAB15 RNF128 SCNN1B SCNN1G SEMA5A SLC27A2 SLC9A2 SPINK1 TBX2 TMEM97 TMPRSS2 TOX3 TRAK1 TUBB6 UPK1A UPK2 VGLL1

Column: CAS-114-984-s002.xlsx-Fig2-MDA-id
Caption: Other criteria are detailed in the Data **S1**  Data S1  Click here for additional data file
Genes (34): ACTG2 CD24 CD44 CDH3 CNN1 CYP2J2 DES EGFR ERBB2 ERBB3 FLNC FOXA1 KRT14 KRT20 KRT5 KRT6A KRT6B KRT6C MFAP4 MYC MYH11 PCP4 PGM5 PPARG SNAI2 SYNM UPK1A UPK1B UPK2 UPK3A UPK3B VIM XBP1 ZEB2

Column: CAS-114-984-s002.xlsx-Fig5_B-Supplementary_for_Fig5_B_The_compendium_of_martrix_microenvironment
Caption: Other criteria are detailed in the Data **S1**  Data S1  Click here for additional data file
Genes (1050): ACKR1 ACKR2 ACKR3 ACKR4 ACKR5 ADAM10 ADAM11 ADAM12 ADAM15 ADAM17 ADAM18 ADAM19 ADAM2 ADAM20 ADAM21 ADAM22 ADAM23 ADAM28 ADAM29 ADAM30 ADAM32 ADAM33 ADAM7 ADAM8 ADAM9 ADAMTS1 ADAMTS10 ADAMTS12 ADAMTS13 ADAMTS14 ADAMTS15 ADAMTS16 ADAMTS17 ADAMTS18 ADAMTS19 ADAMTS2 ADAMTS20 ADAMTS3 ADAMTS4 ADAMTS5 ADAMTS6 ADAMTS7 ADAMTS8 ADAMTS9 ADCYAP1R1 ADGRA1 ADGRA2 ADGRA3 ADGRB1 ADGRB2 ADGRB3 ADGRD1 ADGRD2 ADGRE1 ADGRE2 ADGRE3 ADGRE5 ADGRF1 ADGRF3 ADGRF4 ADGRF5 ADGRG1 ADGRG2 ADGRG3 ADGRG4 ADGRG5 ADGRG6 ADGRG7 ADGRL1 ADGRL2 ADGRL3 ADGRL4 ADGRV1 ADORA1 ADORA2A ADORA2B ADORA3 ADRA1A ADRA1B ADRA1D ADRA2A ADRA2B ADRA2C ADRB1 ADRB2 ADRB3 AGTR1 AGTR2 ALCAM ANGPT1 ANGPT2 ANGPT4 ANGPTL1 ANGPTL2 ANGPTL3 ANGPTL4 ANGPTL5 ANGPTL6 ANGPTL7 APLNR ASTL AVPR1A AVPR1B AVPR2 BCAM BDKRB1 BDKRB2 BLK BMP1 BOC C3AR1 C5AR1 C5AR2 CALCR CALCRL CASR CCKAR CCKBR CCR1 CCR10 CCR2 CCR3 CCR4 CCR6 CCR7 CCR8 CCR9 CCRL2 CD2 CD244 CD28 CD47 CD58 CD84 CD96 CDH23 CDHR1 CDHR2 CDHR3 CDHR4 CDHR5 CELSR1 CELSR2 CELSR3 CHL1 CHRM1 CHRM2 CHRM3 CHRM4 CHRM5 CLSTN1 CLSTN2 CLSTN3 CMKLR1 CMKLR2 CNR1 CNR2 CNTN1 CNTN2 CNTN3 CNTN4 CNTN5 CNTN6 COL10A1 COL11A1 COL11A2 COL12A1 COL13A1 COL14A1 COL15A1 COL16A1 COL17A1 COL18A1 COL19A1 COL1A1 COL1A2 COL20A1 COL21A1 COL22A1 COL23A1 COL24A1 COL25A1 COL26A1 COL27A1 COL28A1 COL2A1 COL3A1 COL4A1 COL4A2 COL4A3 COL4A4 COL4A5 COL4A6 COL5A1 COL5A2 COL5A3 COL6A1 COL6A2 COL6A3 COL6A5 COL6A6 COL7A1 COL8A1 COL8A2 COL9A1 COL9A2 COL9A3 CRHR1 CRHR2 CX3CR1 CXCR1 CXCR2 CXCR3 CXCR4 CXCR5 CXCR6 CYSLTR1 CYSLTR2 DCHS1 DCHS2 DRD1 DRD2 DRD3 DRD4 DRD5 DSCAM DSCAML1 EDNRA EDNRB EPHA1 EPHA10 EPHA2 EPHA3 EPHA4 EPHA5 EPHA6 EPHA7 EPHA8 EPHB1 EPHB2 EPHB3 EPHB4 EPHB6 F11R F2R F2RL1 F2RL2 F2RL3 FAT1 FAT2 FAT3 FAT4 FCN1 FCN2 FCN3 FFAR1 FFAR2 FFAR3 FFAR4 FGA FGB FGF1 FGF10 FGF11 FGF12 FGF13 FGF14 FGF16 FGF17 FGF18 FGF19 FGF2 FGF20 FGF21 FGF22 FGF23 FGF3 FGF4 FGF5 FGF6 FGF7 FGF8 FGF9 FGFRL1 FGG FGL1 FGL2 FGR FIBCD1 FPR1 FPR2 FPR3 FRK FSHR FYN FZD1 FZD10 FZD2 FZD3 FZD4 FZD5 FZD6 FZD7 FZD8 FZD9 GABBR1 GABBR2 GALR1 GALR2 GALR3 GCGR GHRHR GHSR GIPR GLP1R GLP2R GNRHR GP6 GPBAR1 GPER1 GPR101 GPR107 GPR108 GPR119 GPR12 GPR132 GPR135 GPR137 GPR139 GPR141 GPR142 GPR143 GPR146 GPR148 GPR149 GPR15 GPR150 GPR151 GPR152 GPR153 GPR156 GPR157 GPR158 GPR160 GPR161 GPR162 GPR17 GPR171 GPR173 GPR174 GPR176 GPR179 GPR18 GPR183 GPR19 GPR20 GPR21 GPR22 GPR25 GPR26 GPR27 GPR3 GPR31 GPR32 GPR34 GPR35 GPR37 GPR37L1 GPR39 GPR4 GPR45 GPR50 GPR52 GPR55 GPR6 GPR61 GPR62 GPR63 GPR65 GPR68 GPR75 GPR78 GPR82 GPR83 GPR84 GPR85 GPR87 GPR88 GPRC5A GPRC5B GPRC5C GPRC5D GPRC6A GRM1 GRM2 GRM3 GRM4 GRM5 GRM6 GRM7 GRM8 HCAR1 HCAR2 HCAR3 HCK HCRTR1 HCRTR2 HEPACAM HRH1 HRH2 HRH3 HRH4 HTR1A HTR1B HTR1D HTR1E HTR1F HTR2A HTR2B HTR2C HTR4 HTR5A HTR6 HTR7 ICAM1 ICAM2 ICAM3 ICAM4 ICAM5 IGSF5 ITGA1 ITGA10 ITGA11 ITGA2 ITGA2B ITGA3 ITGA4 ITGA5 ITGA6 ITGA7 ITGA8 ITGA9 ITGAD ITGAE ITGAL ITGAM ITGAV ITGAX ITGB1 ITGB2 ITGB3 ITGB4 ITGB5 ITGB6 ITGB7 ITGB8 ITGBL1 ITLN2 IZUMO1 IZUMO1R JAM2 JAM3 JAML KISS1R L1CAM LCK LGR4 LGR5 LGR6 LHCGR LILRB2 LOX LOXL1 LOXL4 LPAR1 LPAR2 LPAR3 LPAR4 LPAR5 LPAR6 LRFN1 LRFN2 LRFN3 LRFN4 LRFN5 LRRC4 LRRC4B LRRC4C LTB4R LTB4R2 LYN MADCAM1 MAMSTR MAS1 MAS1L MC1R MC2R MC3R MC4R MC5R MCAM MCHR1 MCHR2 MEP1A MEP1B MFAP4 MLNR MMP1 MMP10 MMP11 MMP12 MMP13 MMP14 MMP15 MMP16 MMP17 MMP19 MMP2 MMP20 MMP21 MMP23B MMP24 MMP25 MMP26 MMP27 MMP28 MMP3 MMP7 MMP8 MMP9 MPZ MPZL2 MRGPRD MRGPRE MRGPRF MRGPRG MRGPRX1 MRGPRX2 MRGPRX3 MRGPRX4 MRTFA MRTFB MTNR1A MTNR1B MYBPC1 MYBPC2 MYBPC3 MYBPH MYBPHL MYOCD MYOM1 MYOM2 MYOM3 NCAM1 NCAM2 NEO1 NFASC NMUR1 NMUR2 NPBWR1 NPBWR2 NPFFR1 NPFFR2 NPSR1 NPY1R NPY2R NPY4R NPY4R2 NPY5R NRCAM NTSR1 NTSR2 OPN1LW OPN1MW OPN1MW2 OPN1MW3 OPN1SW OPN3 OPN4 OPN5 OPRD1 OPRK1 OPRL1 OPRM1 OR10A2 OR10A3 OR10A4 OR10A5 OR10A7 OR10AD1 OR10AG1 OR10G2 OR10G3 OR10G4 OR10G6 OR10G7 OR10G8 OR10G9 OR10H1 OR10H2 OR10H3 OR10H4 OR10H5 OR10J1 OR10J5 OR10K1 OR10K2 OR10P1 OR10Q1 OR10R2 OR10S1 OR10T2 OR10V1 OR10W1 OR10Z1 OR11A1 OR11G2 OR11H1 OR11H12 OR11H2 OR11H4 OR11H6 OR11L1 OR12D3 OR13A1 OR13C2 OR13C3 OR13C4 OR13C5 OR13C8 OR13C9 OR13D1 OR13F1 OR13G1 OR13H1 OR13J1 OR14A16 OR14A2 OR14C36 OR14I1 OR14J1 OR14K1 OR1A2 OR1B1 OR1C1 OR1D2 OR1D5 OR1E1 OR1E2 OR1G1 OR1I1 OR1J1 OR1J2 OR1J4 OR1K1 OR1L1 OR1L3 OR1L4 OR1L6 OR1L8 OR1M1 OR1N1 OR1N2 OR1Q1 OR1S2 OR2A1 OR2A12 OR2A14 OR2A2 OR2A25 OR2A4 OR2A42 OR2A5 OR2A7 OR2AE1 OR2AG2 OR2AJ1 OR2AK2 OR2AP1 OR2AT4 OR2B11 OR2B2 OR2B3 OR2B6 OR2C1 OR2C3 OR2D2 OR2D3 OR2F2 OR2G2 OR2G3 OR2G6 OR2H1 OR2H2 OR2J2 OR2J3 OR2K2 OR2L13 OR2L2 OR2L3 OR2L5 OR2M2 OR2M3 OR2M4 OR2M5 OR2M7 OR2T1 OR2T10 OR2T11 OR2T12 OR2T2 OR2T27 OR2T29 OR2T3 OR2T33 OR2T34 OR2T35 OR2T4 OR2T5 OR2T6 OR2T7 OR2T8 OR2V1 OR2V2 OR2W1 OR2W3 OR2Y1 OR2Z1 OR3A2 OR3A3 OR4A15 OR4A16 OR4A47 OR4A5 OR4B1 OR4C11 OR4C12 OR4C13 OR4C15 OR4C3 OR4C46 OR4C6 OR4D1 OR4D10 OR4D11 OR4D2 OR4D5 OR4D6 OR4D9 OR4F15 OR4F16 OR4F17 OR4F21 OR4F29 OR4F5 OR4F6 OR4K1 OR4K13 OR4K14 OR4K15 OR4K17 OR4K2 OR4K5 OR4M1 OR4M2 OR4N2 OR4N4 OR4N5 OR4P4 OR4Q3 OR4S1 OR4S2 OR51A2 OR51A4 OR51A7 OR51B4 OR51B5 OR51B6 OR51D1 OR51E1 OR51E2 OR51F2 OR51G2 OR51I1 OR51I2 OR51L1 OR51M1 OR51S1 OR51T1 OR51V1 OR52A1 OR52A5 OR52B2 OR52B6 OR52E2 OR52E4 OR52E5 OR52E6 OR52E8 OR52I1 OR52I2 OR52J3 OR52K1 OR52K2 OR52M1 OR52N1 OR52N2 OR52N5 OR52W1 OR56A1 OR56A3 OR56A4 OR56A5 OR56B1 OR56B4 OR5A1 OR5A2 OR5AC2 OR5AK2 OR5AN1 OR5AP2 OR5AS1 OR5AU1 OR5B12 OR5B17 OR5B2 OR5B21 OR5B3 OR5C1 OR5D14 OR5D16 OR5D18 OR5F1 OR5H1 OR5H14 OR5H15 OR5H2 OR5I1 OR5J2 OR5K1 OR5K2 OR5K3 OR5K4 OR5L2 OR5M1 OR5M10 OR5M11 OR5M3 OR5M8 OR5M9 OR5P2 OR5P3 OR5T1 OR5T2 OR5T3 OR5V1 OR5W2 OR6A2 OR6B1 OR6B2 OR6B3 OR6C1 OR6C2 OR6C3 OR6C4 OR6C6 OR6C65 OR6C68 OR6C70 OR6C74 OR6C75 OR6C76 OR6F1 OR6K2 OR6K3 OR6K6 OR6M1 OR6N1 OR6N2 OR6P1 OR6S1 OR6T1 OR6V1 OR6X1 OR6Y1 OR7A10 OR7A17 OR7A5 OR7C1 OR7D2 OR7D4 OR7E24 OR7G1 OR7G2 OR7G3 OR8A1 OR8B12 OR8B2 OR8B3 OR8B8 OR8D1 OR8D4 OR8G5 OR8H1 OR8H2 OR8H3 OR8I2 OR8J1 OR8J3 OR8K1 OR8K5 OR8S1 OR8U1 OR8U8 OR8U9 OR9A2 OR9A4 OR9G1 OR9G4 OR9G9 OR9I1 OR9K2 OR9Q1 OR9Q2 OXER1 OXGR1 OXTR P2RY1 P2RY10 P2RY11 P2RY12 P2RY13 P2RY14 P2RY2 P2RY4 P2RY6 P2RY8 PAPPA PAPPA2 PCDH15 PECAM1 PITPNM3 PRLHR PROKR1 PROKR2 PTAFR PTGDR PTGDR2 PTGER1 PTGER2 PTGER3 PTGER4 PTGFR PTGIR PTH1R PTH2R PTPRM QRFPR RET RGR RHO ROBO1 ROBO2 RRH RXFP1 RXFP2 RXFP3 RXFP4 S1PR1 S1PR2 S1PR3 S1PR4 S1PR5 SCTR SDK1 SIGLECL1 SIRPA SIRPG SLAMF1 SLAMF6 SMO SRC SSTR1 SSTR2 SSTR3 SSTR4 SSTR5 SUCNR1 TAAR1 TAAR5 TAAR6 TAAR8 TACR1 TACR2 TACR3 TAS1R1 TAS1R2 TAS1R3 TAS2R1 TAS2R10 TAS2R13 TAS2R14 TAS2R16 TAS2R19 TAS2R20 TAS2R3 TAS2R30 TAS2R31 TAS2R33 TAS2R36 TAS2R38 TAS2R39 TAS2R4 TAS2R40 TAS2R41 TAS2R42 TAS2R43 TAS2R45 TAS2R46 TAS2R5 TAS2R50 TAS2R60 TAS2R7 TAS2R8 TAS2R9 TBXA2R TGFB1 TGFB2 TGFB3 THY1 TLL1 TLL2 TNC TNN TNR TNXB TPRA1 TRHR TSHR UNC5A UNC5B UNC5D VCAM1 VIPR1 VIPR2 VN1R1 VN1R2 VN1R4 XCR1 YES1
